Gene lists read by software from the paper's tables and supplementary files (Rummagene). Names were converted to human gene symbols, whatever the organism studied; row order is not kept.

Genes (20): EPS15 GJB3 GJB4 ATAD3A ORC1 STIL CLIC4 CDC20 PADI3 SFN SNRNP40 CTPS1 RCC1 NASP PDPN PPIE HMGB2 RNF19B LRRC42 PHF13
Column: ncomms12160-s10.xls-Her2-Unnamed_2
Caption: Supplementary Data 9Candidate genes underlying recurrent driver-specific CNAs

Genes (6): RPL8 EIF3E TOP1MT MRPL19 BOP1 PTP4A3
Column: ncomms12160-s10.xls-Myc-Genes_located_on_human_8q_syntenic_region
Caption: Supplementary Data 9Candidate genes underlying recurrent driver-specific CNAs

Genes (14): HGH1 RPS6 COMMD5 EIF3H EIF3E MTBP MRPL19 RPL8 BOP1 EXOSC4 MED30 MAF1 RPL10 CCN4
Column: ncomms12160-s10.xls-Myc-Genes_located_on_human_8q_syntenic_region_1
Caption: Supplementary Data 9Candidate genes underlying recurrent driver-specific CNAs

Genes (8): BOP1 EIF3H EIF3E MRPL19 RPL10 RPS6 MAF1 RPL8
Column: ncomms12160-s10.xls-Myc-Genes_connected_to_Myc_by_GeNets_1
Caption: Supplementary Data 9Candidate genes underlying recurrent driver-specific CNAs

Genes (7): PNPLA8 KLC1 CRIP2 SLC25A29 ALDH6A1 STXBP6 ENTPD5
Column: ncomms12160-s10.xls-p53-Genes_located_on_human_14_syntenic_region
Caption: Supplementary Data 9Candidate genes underlying recurrent driver-specific CNAs

Genes (6): PYGL DHRS7 ACOT4 GSTZ1 GALNT16 ALDH6A1
Column: ncomms12160-s10.xls-p53-Genes_located_on_human_14_syntenic_region_1
Caption: Supplementary Data 9Candidate genes underlying recurrent driver-specific CNAs

Paper: PMC4932194
